Paper: PMC11849284
Source: Rummagene, which extracts columns of genes from supplementary tables. Genes are given as human symbols even where the study used another organism, and not in the table's order.

Column: 12979_2025_Article_502.nxml-Table_3-Gene_ID
Genes (6): B2M CXCL13 IL10 IL13 IL6 VEGFA
